Paper: PMC12589068
Source: Rummagene, which extracts columns of genes from supplementary tables. Genes are given as human symbols even where the study used another organism, and not in the table's order.

Column: froh-06-1682713.nxml-Table_1-Unnamed_2
Genes (7): ACKR3 AXL BIN1 HOXB7 LAMC2 MMP10 PTEN

Column: froh-06-1682713.nxml-Table_2-Unnamed_2
Genes (8): CCND1 CD274 HNRNPD KDM2A KLF7 SLC7A11 TRAF6 YAP1
